Paper: PMC9700786
Source: Rummagene, which extracts columns of genes from supplementary tables. Genes are given as human symbols even where the study used another organism, and not in the table's order.

Column: 41467_2022_34980_MOESM5_ESM.xlsx-pThr383_CHK2_Kinase_Screen-Replicate_1
Caption: the determination of individual kinase substrates across the human proteome with greater resolution and coverage**2**  Supplementary data 2
Genes (187): SLC6A16, HERC1, ZNF768, NHSL3, MAST2, BRPF1, RIN2, NDRG2, MPHOSPH9, MDM4, PLK2, ZNF28, ZNF85, KIF20B, KIN, ZIC1, ZNF554, PLEKHA5, PDE4D, GAPVD1, SCLT1, CLASP2, DMXL1, RIMS2, CPSF4, MYLK, ZNF652, NDRG1, SH2D4A, KMT2A, MYO5C, USP8, HTATSF1, SLAMF1, CHKB, USP54, HIVEP3, STYX, CD33, ZC3H13, PI4KA, CERT1, PSMB10, CEP95, PLK4, PANK2, NDRG4, ACAP3, ZNF816, MTCL2, CEP131, ZNF808, ZNF497, PATJ, CLASP1, ZNF134, SHROOM3, XIRP2, DNMBP, DOCK2, SCEL, ZNF304, SPEN, ZNF626, NELFE, MB21D2, FZR1, MUC5B, LIMD1, BTN2A2, ZNF567, TSPYL2, HSPA1L, TMEM151B, PRC1, DOCK10, KIAA1614, SMTNL2, E2F7, ZNF329, RIC1, ZSCAN21, MLX, PDS5B, SRGAP1, CAMSAP1, CLIP4, CFTR, RABEP1, ZNF562, NHERF1, HECTD4, PFKFB3, MARK2, DCLK1, TEX15, PSD2, UBE2J1, EMCN, ZNF556, PPP4R4, GRIP1, TRAPPC14, MCC, PVR, PIK3R1, CLMP, FRMD6, ZNF251, FRYL, TMEM225, DCBLD2, KNL1, SPATA21, SPRY2, PHIP, ZNF665, PLEKHG3, DCBLD1, DMWD, BPGM, CNNM4, IRS2, DOCK9, APC2, ZNF160, PCTP, HEATR5B, OPTN, TAGAP, TPPP, IL16, CAMSAP2, RANBP3, PPP1R12C, LMO7, ZFP90, MAP7D1, ZNF182, TAF4, LRP12, NCOR2, AQP2, PITPNM2, DGKH, SIPA1L1, EEFSEC, BEND3, RNF19A, LNX1, BIN2, ABCC1, DVL3, APBA1, ZNF433, CRHR1, DENND4C, GABRA4, VPS51, AHCYL2, TRMT5, BPTF, RBBP6, ZBTB6, SEMA6A, DDX20, USP24, R3HDM2, MFF, KANSL1, FGFR2, FEN1, GBF1, EPB41, NADK, ZNF445, ITGB1BP1, TBC1D22B, FAM47A, ZNF391, ARHGEF2, HECW2, ARHGEF5, CCNYL1, REPS1, ZNF772, INPP5E

Column: 41467_2022_34980_MOESM5_ESM.xlsx-pThr383_CHK2_Kinase_Screen-Replicate_2
Caption: the determination of individual kinase substrates across the human proteome with greater resolution and coverage**2**  Supplementary data 2
Genes (104): CERT1, MCC, BRPF1, CNNM4, ZBTB6, PCTP, ZBTB20, ZNF735, NHSL3, ACAP3, SMTN, FGFR2, APC2, STYX, BPGM, ZNF562, LRP12, ZNF761, WNK4, MFF, NRG3, SEMA6A, ALS2, CPSF4, CLIP4, SLAMF1, SORBS1, SHROOM3, BNIP2, PLEKHA5, PRKD2, SPRY2, SACK1B, SMTNL2, USP25, ZNF136, PANK2, MTCL1, SLC6A16, ZNF304, DMXL1, DOCK2, BEND3, SRGAP1, ZC3H13, PITPNM2, ZNF251, REPS1, TMEM151B, MDM4, KMT2A, DENND4C, DAG1, PVR, SH2D4A, FRMD6, NDRG1, AKAP13, NDRG2, MTCL2, AHCYL2, RIMS2, VPS13C, ZNF391, PI4KA, CEP95, PSMB10, BRD1, BIN2, TSPYL2, PPP1R12C, ZNF768, KMO, ZNF85, EIF3A, EMCN, KNL1, HECTD4, ZIC1, GRIP1, HIVEP3, ZNF497, RIC1, ABCC1, ZNF134, EEFSEC, MLX, USP54, CEP131, KIAA1614, USP8, LNX1, DNMBP, TRAPPC14, MAGI1, VPS51, SPEN, TCF12, PLK2, GIGYF1, GAPVD1, BPTF, FZR1, FRYL

Column: 41467_2022_34980_MOESM5_ESM.xlsx-pThr383_CHK2_Kinase_Screen-Replicate_3
Caption: the determination of individual kinase substrates across the human proteome with greater resolution and coverage**2**  Supplementary data 2
Genes (130): DCBLD1, DVL3, RHBDF1, DENND4C, TNFRSF21, ZNF567, PI4KA, ZBTB6, SMTNL2, TC2N, USP54, NELFE, CCNB2, ARHGEF2, ABCC1, ZNF816, RIMS2, HEG1, RAF1, ZNF28, SLC6A16, ZNF251, CFTR, CPSF4, GABRA4, PLEKHG3, NDRG4, CHKB, SRGAP1, PLEKHA5, SHROOM3, TSPYL2, ZNF626, RIC1, DCBLD2, RANBP3, ZNF304, SCEL, SEMA6A, PRKD2, FZR1, PDE4D, SPEN, MDM4, BTN2A2, PSMB10, ZNF652, SH2D4A, NHSL3, TRAPPC14, CWC22, PPP1R12C, ITGB1BP1, ZNF433, ZNF391, EEFSEC, MDC1, CNNM4, VIPAS39, MCC, SPRY2, PLK2, APBA1, VWA3A, HIVEP3, KMT2A, LNX1, FAM47A, HECW2, CLIP4, AKAP13, PSMA6, LRP12, GIGYF1, APC2, ZSCAN21, HBD, EMCN, ZIC1, DAG1, STYX, EIF3A, VPS51, FGFR2, NDRG1, CMTM4, MB21D2, ZNF562, MTCL2, TMEM151B, ZNF497, CEP131, SLAMF1, HECTD4, AHCYL2, PVR, CRHR1, USP25, GAPVD1, FRMD6, HEATR5B, ARHGAP4, BRD1, MTCL1, USP8, TBC1D22B, BIN2, PITPNM2, DMXL1, WNK4, INPP5E, PHIP, ZNF761, BPTF, MLX, ZNF136, DOCK2, ALS2, CEP95, SIPA1L1, NDRG2, ZNF718, SMTN, ACAP3, MARK2, KNL1, PLEKHG1, ZNF134, TAGAP, CLASP2

Column: 41467_2022_34980_MOESM5_ESM.xlsx-Full_Length_CHK2_Kinase_Screen-Replicate_1
Caption: the determination of individual kinase substrates across the human proteome with greater resolution and coverage**2**  Supplementary data 2
Genes (150): ZNF160, TRAPPC14, VWA3A, BPTF, PLK2, RBBP6, SEMA6A, MBNL1, NDRG2, HEG1, MDM4, SRRM2, CLASP2, PLEKHA5, REPS1, ZBTB6, AHCYL2, LNX1, ZNF391, PLEKHG1, FAM47A, ZNF761, ZIC1, PI4KA, PLCB3, NDRG1, VPS51, FRMD6, HECTD4, PVR, IRS2, RIPOR2, GTF2E2, CWC22, SLC6A16, NOC3L, NDRG4, ZNF772, CERT1, MCC, PITPNM3, BIN2, PSMB10, SORBS1, DVL3, USP8, KMT2A, NHSL3, CEP95, ZSCAN21, SHROOM3, TBC1D22B, ATP2B1, GIGYF1, SLAMF1, MCPH1, ZNF136, DNMBP, GRIP1, PDE4D, PHIP, ZNF497, TCF12, EPS8, ZNF816, CEP131, SSH1, HIVEP3, PLK4, PSD2, ZNF304, APC2, KIAA1217, CARD11, BNIP2, XIRP2, MLX, BEND3, HEATR5B, ZFP90, FGFR2, GABRA4, STYX, TMEM225, GPBP1L1, UBE2J1, ZNF567, SIPA1L1, ZNF735, ZNF429, SCEL, MFF, CD68, KIN, PLEKHA2, PPP1R12C, KIF20B, FAM53B, FZR1, DOCK2, SRGAP1, TMEM151B, PPP4R4, SRCIN1, PIK3R1, PITPNM2, SH2D4A, DCBLD1, BRPF1, MB21D2, SPEN, ZNF808, KNL1, KIAA1614, LRP12, EMCN, ZNF134, EEFSEC, PFKFB3, USP54, ZBTB20, APBA1, CPSF4, MARK2, DCBLD2, BTN2A2, SCLT1, ZNF562, THSD1, MPHOSPH9, MTCL2, CNNM4, ITGB1BP1, ZNF652, ZNF556, BPGM, NT5C2, OPTN, CD33, ZC3H13, SPRY2, MAGI1, ZNF768, CLASP1, ZNF251, JPT1, PCTP, EIF3A, RIMS2, ABCC1

Column: 41467_2022_34980_MOESM5_ESM.xlsx-Full_Length_CHK2_Kinase_Screen-Replicate_2
Caption: the determination of individual kinase substrates across the human proteome with greater resolution and coverage**2**  Supplementary data 2
Genes (123): ZNF534, NHSL3, BPTF, SIPA1L1, APC2, ZIC1, SHROOM3, PSMB10, IRS2, KIAA1614, PLEKHA5, ZNF768, KIF20B, SRRM2, SCEL, ZBTB6, VWA3A, ZNF136, ACAP3, ZNF652, ALS2, AHCYL2, MARK2, ZNF134, PI4KA, RBBP6, CD33, CARD11, ZNF556, UBE2J1, DCBLD1, CEP131, FZR1, ZBTB20, TMEM225, ZNF562, SRGAP1, EIF3A, CNNM4, MLX, MDM4, DOCK10, RHBDF1, PVR, DMXL1, TMEM151B, RAF1, SH2D4A, PITPNM2, GABRA4, VPS13C, KNL1, ITGB1BP1, GAPVD1, RIMS2, ZNF251, DVL3, VPS51, HIVEP3, USP25, ZNF772, RIPOR2, PRKD2, MFF, ZNF718, FGFR2, PFKFB3, SLC6A16, SPRY2, PPIG, NDRG1, GIGYF1, MBNL1, DOCK2, ZNF160, LNX1, ZNF626, DENND4C, CWC22, BEND3, KIN, SLAMF1, KMO, NDRG2, TSPYL2, MCC, SSH1, NRG3, CPSF4, TRAPPC14, STYX, BIN2, PITPNM3, EEFSEC, BPGM, ZNF85, ZNF117, PHIP, HEATR5B, THSD1, FRMD6, ZNF304, BTN2A2, CEP95, SORBS1, EMCN, ZNF429, ZSCAN21, LRP12, FAM47A, SCLT1, RAPGEF6, SMTNL2, NADK, PIK3R1, NELFE, CERT1, KMT2A, USP54, TCF12, ABCC1, CMTM4, TAGAP

Column: 41467_2022_34980_MOESM5_ESM.xlsx-Full_Length_CHK2_Kinase_Screen-Replicate_3
Caption: the determination of individual kinase substrates across the human proteome with greater resolution and coverage**2**  Supplementary data 2
Genes (38): ITGB1BP1, INPP5E, CRHR1, ALS2, BIN2, PITPNM2, GIGYF1, ZNF304, APC2, DOCK2, NDRG1, GAPVD1, SLAMF1, BPTF, RIMS2, ABCC1, PI4KA, KMT2A, SEMA6A, LNX1, CNOT2, PCTP, ZNF391, NDRG2, SMTN, ZNF251, ZNF652, CNNM4, FZR1, KNL1, FRMD6, ZNF562, CPSF4, PRKD2, SPRY2, CEP95, CD68, AHCYL2

Column: 41467_2022_34980_MOESM5_ESM.xlsx-14-3-3_pThr_Hi-P-Unnamed_2
Caption: the determination of individual kinase substrates across the human proteome with greater resolution and coverage**2**  Supplementary data 2
Genes (261): TJP1, MUC22, KDM2B, SNTA1, FOXO3, ARHGAP30, IQGAP3, PRKD2, DENND1A, PIP5K1C, IQSEC2, KIDINS220, ABL1, RPS6KA1, UBR4, GPBP1L1, PCDH8, PC, DLGAP1, ZNF347, SYTL2, GPI, DMXL1, CAMK2G, EPB41, ZFP14, EIF2A, ACTA2, PODNL1, AKNA, NUP98, CCNDBP1, CDKL5, DDX54, SP3, FOXO1, PPP1R10, ADGRF4, NUP160, PSIP1, IFT172, CASP8, CADM3, TICRR, REPS1, DOCK1, ZC3H10, ACSL4, ERICH3, RALGAPA2, ISYNA1, ACBD3, SLC12A4, CHAF1A, SRF, MYO5C, MAP4, SMAD1, FOXO4, RB1CC1, KAT6A, GDPD1, CGNL1, TPM3, ZNF585A, CD44, MYH11, LRP12, CARD11, SYNM, PPM1G, SYTL5, MAPK8IP1, ZNF14, ZNF106, KIAA1217, ZFHX2, ZSCAN23, RNF11, TXN, GON4L, DMD, SEC31A, RBM15B, ADAM9, TAAR6, SBDS, ZNF609, RPS6KC1, TAF2, TRIM49B, TP53BP2, COBLL1, SIPA1L1, MAN2A2, NAV2, TDRD3, CLTC, WNT1, ERRFI1, JUNB, CACNA1G, PDLIM5, IK, PSMD1, PLD1, MAPK8IP3, SMTN, TMEM87A, CASP7, MYNN, CCDC13, DNTTIP2, SPTBN1, RICTOR, RNF40, USP31, IL6ST, CCKBR, ZFP36L1, KMT2E, CATSPERZ, HSPG2, TTN, NECAB3, SCAF11, RPN2, ACTC1, ILF3, IFNA6, SPAG9, COG6, HEATR5A, SASH1, SLC12A3, BBS9, ALMS1, CHGB, ANK3, WRNIP1, ZCCHC8, FLT1, PRRC2C, ARL13B, NUP153, DOK4, SRRM2, SLC66A2, PHF12, SYN3, MICA, PHKA2, CELSR1, KRT8, BAIAP2L1, ADAMTS20, SCNN1A, SRCAP, GP1BB, HEXIM1, ACTG2, MUC16, TRIM49, RALBP1, RFX7, SLC12A1, MACF1, ARHGAP25, GCLC, TRA2A, ITGB4, GFY, SNX15, WWC3, BACH1, SIX5, TCF20, TRA, ARHGEF18, RALGPS2, LENEP, ADSS2, MTCL1, MCTP2, CYB5A, MTHFR, PHLDB2, MAPK14, BMPER, TNRC6B, IRS2, CRKL, BTF3, PLIN4, ZBTB7B, NFKB1, UBAP1, POLR2A, ADAM23, DIAPH2, ARFGAP1, NUMB, H2AB3, MYO18B, CNTN4, SF1, ORC1, UBR5, R3HDM2, TRIM49C, MUC6, ATF4, FAM114A1, PMEPA1, HLA-DRB5, MAP3K21, RALGAPB, NPR1, IL23R, CDC50B, RAP1GAP, C2CD3, OLFML2A, RASGRF2, ACTA1, TSLIG2, ZKSCAN1, ERCC6, PDIA4, RPL7A, HHIP, ACOT13, ZNF84, C12orf43, MUC4, RYR1, SYNPO2, DYSF, MB21D2, DAXX, RBL2, CTNNB1, SH2D3C, WDR64, SH3RF3, WWC1, DLG5, TRPV1, SACK1H, NDE1, PLXDC2, HDAC4, TBC1D9B, CCP110, MED16, RAPGEF6, IRS1, MRRF, ARL6IP4, BOLA2B, SKIDA1

Column: 41467_2022_34980_MOESM5_ESM.xlsx-14-3-3_pThr_Hi-P-Unnamed_3
Caption: the determination of individual kinase substrates across the human proteome with greater resolution and coverage**2**  Supplementary data 2
Genes (224): BTF3, CATSPERZ, BAIAP2L1, SRCAP, SPTBN1, ANK3, IFNA6, HHIP, ARHGAP25, TDRD3, GDPD1, MYNN, BMPER, DLGAP1, CGNL1, MTCL1, WDR64, SYTL5, GPBP1L1, RALGAPA2, ITGB4, DNTTIP2, TRIM49B, SMTN, ZBTB7B, ZNF14, MYH11, CELSR1, REPS1, CARD11, MAN2A2, CCP110, C12orf43, PIP5K1C, DDX54, POLR2A, TCF20, SEC31A, CADM3, KMT2E, NUP160, SCAF11, CHGB, HDAC4, COBLL1, FOXO3, KAT6A, ZNF106, GFY, CYB5A, MACF1, NUP153, ZKSCAN1, UBR4, SYNM, RASGRF2, MED16, ERICH3, CTNNB1, SNTA1, DMXL1, MCTP2, KIAA1217, LENEP, ZNF84, MAPK8IP1, HEATR5A, DAXX, PDLIM5, CCNDBP1, PC, RPS6KC1, FOXO1, ACTA2, OLFML2A, GON4L, SYN3, ARL6IP4, HLA-DRB5, EIF2A, ERCC6, C2CD3, PMEPA1, MAPK8IP3, SNX15, CLTC, PRRC2C, PPP1R10, CAMK2G, PPM1G, SLC12A4, RICTOR, UBAP1, CRKL, ACTA1, DOCK1, AKNA, H2AB3, RNF11, EPB41, RNF40, RALGPS2, ALMS1, ZFHX2, ZCCHC8, ZFP14, MUC4, RBM15B, TRPV1, MAP3K21, ADAMTS20, PLXDC2, ZNF609, ORC1, TAAR6, ARHGEF18, TICRR, LRP12, SF1, ZNF585A, PHKA2, ERRFI1, IRS1, CNTN4, TAF2, GCLC, TBC1D9B, PLD1, CASP8, ADSS2, FOXO4, SASH1, SRRM2, NECAB3, WWC3, PSIP1, RFX7, RPL7A, MYO5C, ACTC1, CDC50B, DLG5, SPAG9, RAPGEF6, TPM3, SYNPO2, NUMB, WRNIP1, PCDH8, PHLDB2, RPN2, MYO18B, ADAM9, TRA2A, SH3RF3, FAM114A1, IRS2, ACTG2, CCKBR, BOLA2B, TMEM87A, PRKD2, SLC66A2, CCDC13, TXN, MICA, FLT1, ARL13B, BRF1, ARHGAP30, IQGAP3, SACK1H, MUC6, PSMD1, MB21D2, HSPG2, ACSL4, RALGAPB, ZSCAN23, SIX5, TNRC6B, USP31, RYR1, SBDS, ACBD3, MUC16, MUC22, SP3, PDIA4, IL23R, R3HDM2, RALBP1, WWC1, WNT1, ADGRF4, NAV2, MTHFR, COG6, ACOT13, ZC3H10, CDKL5, SRF, ISYNA1, UBR5, TRIM49, KDM2B, PHF12, SLC12A1, PODNL1, BACH1, SMAD1, ADAM23, DOK4, SLC12A3, SIPA1L1, IK, DMD, KIDINS220, HEXIM1, ZNF347, CD44, RB1CC1, IFT172, SYTL2

Column: 41467_2022_34980_MOESM5_ESM.xlsx-14-3-3_pThr_Hi-P-Unnamed_9
Caption: the determination of individual kinase substrates across the human proteome with greater resolution and coverage**2**  Supplementary data 2
Genes (294): APLP2, ARHGEF18, RAD52, PRKD2, BAIAP2L1, PABIR1, NCKAP5L, ATAD2B, SRRT, CEP55, CAP2, RSAD1, PRDM10, NUP214, RNF223, ARHGEF2, KLF13, MYBL2, NIPBL, MAPK7, EHMT2, PHLDB2, CCKBR, ISYNA1, NDRG1, PLG, RELN, FLT1, BRCA2, SACK1H, DMXL1, KCND3, ZFP36L1, KRT18, INTS5, MAP4, WDR74, ZC3HAV1, TCF20, SIPA1L1, CCR1, CDC5L, CREB3L1, TROAP, DOCK1, CCDC6, SOX13, CRKL, CNKSR2, FOXO4, ADSL, KAT7, USP10, CEP192, GEMIN7, RALGPS2, PDLIM5, LUZP1, TENM4, SLAIN1, BSN, ZNF395, MLIP, H2AB3, ZAN, GFY, NEU4, AKNA, ZNF777, SPEG, KIAA1328, ITPKC, IARS1, CD2, KDM6A, LRATD2, SOX12, P2RX1, DOCK10, BCAR1, WDR76, TRPV1, SHROOM4, RASGRF2, NAV1, LMTK1, POLR2A, USP13, ILKAP, COBLL1, NHERF2, HMCN1, SLK, ATF7IP, RRAGC, DLGAP1, TBR1, MUC16, HFM1, TBC1D5, SMCO2, NECAB3, ALDH3A2, RP1, MUC1, LENEP, TBC1D2, PMEPA1, CASP5, FOXO3, TICRR, SNTA1, ERCC6, RPS6KA3, BCL7C, PODXL, LCMT2, TF, IRS1, FOXO1, STK38L, MUC22, MTG1, DIP2C, RHOT1, BMS1, SPAG9, FRS2, TTLL7, MTCL1, TJP1, CKAP2, CLIP1, GAB1, GATA3, ATF3, SPRTN, PDE3A, HSPD1, GYS2, DNTTIP1, H1-3, UBAP1, CNNM3, BRIP1, DBN1, WDR44, CDCP1, MLH3, SPATA6, ZNF830, PANX3, HEY2, DZANK1, CGNL1, RNF11, PRG4, IRS2, LINGO4, TSC22D2, HOXD3, CRTC3, EYA3, BCAR3, ZC3H13, NT5C1B, ERRFI1, MAML2, SH2D3C, SIAH2, LEO1, MAGI1, GP1BB, SPIDR, TSHZ3, CLCF1, RBL2, KAT6A, SLCO4A1, MTMR3, SP3, MEPE, DLG5, ZNF592, TOP2A, USP54, BIRC3, EVC, PTGER2, USF3, WWC3, KIAA1191, CMPK1, RAP1GAP, ZNF358, NAV2, EML4, ZFP30, SPECC1, MTFR1L, MIB2, MAP2, NANOG, ARFGEF2, WRNIP1, SAP30, IDNK, PODNL1, NCOR2, NFE2L2, CEP170B, NUMA1, JMJD1C, PRUNE1, ARL6IP4, MYO18B, REPS1, PDE9A, OLFML2A, CCDC13, BNIP1, MARK2, ZNF609, BIRC6, MAP1A, FBRSL1, BUD13, EPS8, GPX1, ARMC1, SHKBP1, APC2, SP5, CYP3A43, DPYSL3, PTPN6, PALMD, PCDH9, RBL1, SLC66A2, CHAF1A, ADGRG4, CD109, LIG1, RPS6KA1, CRK, KIF23, RALGAPB, RPS28, MYO1B, DPF3, UBAP2L, SH3RF3, ETV6, HAAO, SRRM2, PIP5K1C, SMTN, RAI14, ITGB4, PTH2R, SORBS1, RTL9, ABL1, PLXDC2, TP53BP1, XKR3, EPHA7, TSLIG2, MAP2K2, DES, NRBP1, NF1, WDR47, ULK1, ATP5F1C, ZC3H3, ZNF254, MUC6, MYO3A, CAMSAP2, ZFHX2, CDV3, WWC1, MDC1, RBM19, GNB1, FOXA2, GPR153, ACOT7, RCAN1, MACF1, ZBTB48, PROSER3

Column: 41467_2022_34980_MOESM5_ESM.xlsx-14-3-3_pThr_Hi-P-Unnamed_10
Caption: the determination of individual kinase substrates across the human proteome with greater resolution and coverage**2**  Supplementary data 2
Genes (262): MDC1, ZBTB48, MAML2, PRUNE1, FOXO1, MYO1B, BSN, NECAB3, ARFGEF2, SP5, WDR44, RELN, MTCL1, SPIDR, ILKAP, SLCO4A1, OLFML2A, WWC3, CREB3L1, ADSL, IRS2, PDLIM5, BCAR1, HFM1, TBR1, EPS8, TROAP, SORBS1, ZFHX2, TRPV1, MAP1A, DPF3, IRS1, NAV2, DOCK1, CD109, DOCK10, BIRC6, ZNF830, MEPE, ZAN, LRATD2, RNF223, RHOT1, RCAN1, USP10, H2AB3, RAD52, TBC1D5, CCDC13, RSAD1, JMJD1C, PODXL, RBM19, SHROOM4, ZNF609, ERRFI1, KIAA1328, ATP5F1C, SRRM2, LENEP, APLP2, FBRSL1, COBLL1, FRS2, SMTN, CNKSR2, SLC66A2, BNIP1, LCMT2, PABIR1, TENM4, LIG1, FOXO4, MLH3, MUC1, APC2, RALGPS2, TTLL7, MARK2, PRKD2, BUD13, PRDM10, FOXA2, KLF13, CEP55, RASGRF2, DBN1, ERCC6, PROSER3, WDR76, NDRG1, FOXO3, MUC6, MAPK7, BMS1, SPEG, PCDH9, NRBP1, PIP5K1C, SOX13, ZC3HAV1, PTH2R, TSC22D2, ITPKC, TCF20, CRK, TSHZ3, KIAA1191, NUP214, DES, MTFR1L, CDC5L, NCOR2, SPRTN, GYS2, KDM6A, SPECC1, CRTC3, KIF23, MAP2, RNF11, KAT6A, NT5C1B, TOP2A, SRRT, MYO3A, CRKL, LEO1, MUC22, MLIP, HMCN1, HEY2, CASP5, CCDC6, XKR3, HOXD3, H1-3, ARMC1, ITGB4, CKAP2, BRIP1, PTGER2, TF, DMXL1, PDE3A, NF1, DZANK1, SAP30, SPATA6, SPAG9, CCKBR, CAMSAP2, NCKAP5L, WRNIP1, ZFP30, ZNF592, SP3, EML4, ATF7IP, CEP170B, LUZP1, RAI14, SLAIN1, DLGAP1, ULK1, PALMD, PRG4, DIP2C, ZNF254, USP54, PLXDC2, WWC1, MUC16, RALGAPB, RTL9, CNNM3, SLK, PANX3, ARL6IP4, ISYNA1, ZNF358, MIB2, NANOG, KAT7, ZNF395, ATAD2B, NIPBL, INTS5, PTPN6, EHMT2, DLG5, HSPD1, KRT18, CAP2, DPYSL3, TBC1D2, SNTA1, POLR2A, MTMR3, SIPA1L1, RRAGC, GATA3, IARS1, BAIAP2L1, AKNA, PMEPA1, ZC3H3, PODNL1, CCR1, DNTTIP1, GAB1, USF3, SOX12, BRF1, ACOT7, UBAP1, EYA3, NEU4, WDR47, CGNL1, ZNF777, CD2, P2RX1, RPS6KA3, MTG1, PHLDB2, ZC3H13, GFY, MYO18B, RPS28, GEMIN7, CYP3A43, EVC, ALDH3A2, TICRR, MAP4, SH3RF3, ADGRG4, CDCP1, NAV1, SIAH2, NHERF2, GPR153, MACF1, HAAO, SACK1H, GPX1, MAP2K2, ARHGEF18, STK38L, SHKBP1, USP13, BCAR3, LINGO4, FLT1, CLCF1, ARHGEF2, SMCO2, BRCA2, WDR74, MAGI1

Column: 41467_2022_34980_MOESM5_ESM.xlsx-14-3-3_CHK2_Thr_Hi-P-Unnamed_2
Caption: the determination of individual kinase substrates across the human proteome with greater resolution and coverage**2**  Supplementary data 2
Genes (238): CLIC1, PPFIA3, RAPGEF6, PKP2, ZNF674, SAMD15, ENO2, TRAK1, TOX4, ZNF395, SLC4A2, FLVCR1, MANEA, KAT7, PAK6, DRC2, RANGAP1, TAB3, PJA1, LRRTM2, ZNF556, BIRC6, ZNF544, HDAC4, RBL2, BCAR1, ZNF442, USP10, TPRN, WDR44, FRS2, FARP1, TAB2, GYS2, JUND, YTHDF1, KLF5, PCF11, MUCL3, BUD13, PPM1D, MYH9, BECN1, MYH1, HPS6, MOGS, ZFP2, ZSCAN23, MAP1A, RNF20, ZNF554, TCOF1, ZNF701, TAF1L, ZNF471, ZNF490, MLXIPL, LARP1, IRS1, ARHGAP8, CCDC93, CAMSAP1, PRAG1, HOXB13, PCDHB10, RFX7, TSC1, ZNF519, PNPLA6, MCTP2, NHERF2, MTMR2, PRKCA, ZFHX2, SEC14L1, NECAP1, MUC3A, ZNF329, RNF11, FBXO32, C19orf47, DDX23, ZNF367, HERC2, PRDM16, VAPA, ZNF782, CCDC57, CSNK1D, ZBTB46, PLCH1, ZBTB20, RIMS2, MAP7D2, FYCO1, RAD21, SMARCA2, MAP3K6, DSP, NOP2, NTAQ1, KIF13A, ZNF333, TYW5, NEO1, MUC16, DMRT3, SHROOM4, INVS, PTK7, MOXD1, NOL4L, BIN2, ANKRD17, RRP1, ACIN1, TBC1D13, ZNF629, PDLIM7, MDC1, MACF1, CHD7, GPRIN1, SRRM2, MBD1, N4BP2, ZFP41, FAM117B, ZKSCAN8, PALM2AKAP2, ZNF30, AHNAK, TMEM51, ARVCF, ILF2, HBEGF, SAMHD1, ZNF345, PHF20L1, TNS3, ZSCAN9, ZNF813, ZNF250, CFTR, NSF, ZFP82, DBN1, TXLNA, CSPG4, PHC3, GOLGA3, ZNF121, ZFP14, EEF1B2, EHMT2, RBM10, MFF, RBM26, SLCO5A1, MYO3B, SAP18, C6orf132, SPATA31F1, CCDC89, ZNF34, DHX9, SAMD1, EHD1, RMI1, ZNF318, ZNF28, OR2T35, HAL, SPAG9, SDC3, KMT2D, CYB5R2, SELPLG, SNX17, ZNF273, GOLGA8J, PPRC1, MUC17, ZFP30, UNC5C, UBR4, AURKB, RASGRF2, CHD4, NPIPB11, DOK3, ZNF287, PODNL1, MICB, NUMA1, FYB1, ZNF117, POLR2M, TTN, ZNF605, EPS15L1, EPB41L2, FBRSL1, WDR55, ZNF263, PLEKHG3, ZNF585B, PLEKHA7, ZNF805, MAP2, CSNK1G1, ZFAND3, ZNF106, ABCC8, CYB5A, EP300, PLEKHO1, SYNM, RASAL2, FPR1, SORL1, MKI67, COL4A6, ZNF558, SUPT6H, SOX5, BRSK2, ANO1, RPRD2, NFX1, SNAI2, MUC19, RNF40, CTDP1, WDR20, MAP1S, TAF1, SH2D3A

Column: 41467_2022_34980_MOESM5_ESM.xlsx-14-3-3_CHK2_Thr_Hi-P-Unnamed_3
Caption: the determination of individual kinase substrates across the human proteome with greater resolution and coverage**2**  Supplementary data 2
Genes (212): RAPGEF6, EHD1, BUD13, ARVCF, ZSCAN9, EP300, MDC1, ZNF585B, ZFP41, PRDM16, MUC16, ZNF544, ABCC8, SORL1, MACF1, DDX23, ZNF674, SLCO5A1, ZNF106, TMEM51, TAF1, ZNF273, TAB2, EHMT2, SAMD15, TRAK1, NHERF2, ZFAND3, PODNL1, PDLIM7, SNX17, RMI1, ZNF471, SELPLG, ZNF519, DHX9, AHNAK, PTK7, ZNF333, MOGS, MYO3B, HAL, ZFP14, ENO2, GOLGA8J, SH2D3A, TPRN, PALM2AKAP2, MUC3A, HOXB13, HDAC4, BCAR1, ZBTB46, PRKCA, ZFP2, NEO1, ZNF318, CCDC93, TSC1, PLEKHA7, ILF2, PPFIA3, SMARCA2, MFF, PLCH1, KIF13A, NTAQ1, SOX5, VAPA, RASGRF2, ZNF30, WDR55, TOX4, HPS6, ZNF250, ZBTB20, MUC17, MTMR2, PCDHB10, ZNF605, PJA1, RRP1, UBR4, CHD4, PLEKHO1, RPRD2, ZNF558, SRRM2, PHC3, ARHGAP8, C19orf47, RNF11, WDR44, MAP1A, RNF20, EPS15L1, ZNF34, SPAG9, SAP18, GOLGA3, FBXO32, PCF11, SAMD1, BRSK2, BIN2, ZNF782, ZNF556, KLF5, CCDC89, PPRC1, NPIPB11, FYCO1, FPR1, TYW5, ZNF490, ZNF117, FARP1, IRS1, UNC5C, ANKRD17, TAB3, MCTP2, USP10, HBEGF, MUC19, CYB5R2, ZNF367, TCOF1, ZNF813, RAD21, EPB41L2, GYS2, ZNF442, CSPG4, MYH1, PLEKHG3, GRIN1, SDC3, DRC2, NFX1, ZNF287, MOXD1, ZNF345, ZNF554, SHROOM4, CAMSAP1, ZNF629, ZFHX2, CFTR, RANGAP1, MBD1, MANEA, ZNF28, INVS, CTDP1, MICB, RBM10, SPATA31F1, ZFP82, ZNF805, C6orf132, ZNF329, OR2T35, FYB1, COL4A6, ZNF701, MAP3K6, FAM117B, HERC2, RNF40, TXLNA, ZKSCAN8, ZFP30, KAT7, SLC4A2, FRS2, RFX7, PRAG1, SYNM, DOK3, SAMHD1, MYH9, NOP2, WDR20, ZNF263, NSF, TAF1L, FLVCR1, BIRC6, ZSCAN23, TBC1D13, RIMS2, LRRTM2, CCDC57, PHF20L1, AURKB, PAK6, DMRT3, YTHDF1, CYB5A, DBN1, SEC14L1, ZNF121, MAP2, NOL4L, PPM1D, CLIC1, ZNF395, NECAP1, ANO1, RBM26, SUPT6H

Column: 41467_2022_34980_MOESM5_ESM.xlsx-14-3-3_CHK2_Thr_Hi-P-Unnamed_9
Caption: the determination of individual kinase substrates across the human proteome with greater resolution and coverage**2**  Supplementary data 2
Genes (177): SOX10, REPS1, TIAM2, C9orf40, EEF1B2, STXBP1, RPS6KB2, NOL8, SPATA31A6, PRG4, FLNA, NCF1, ARHGEF17, RPRD2, MAP3K6, DNTTIP2, AHNAK, ARID1B, MT2A, ADGB, MTAP, RAB11FIP2, DENND1A, CLASP2, ZNF506, ARHGAP32, RNF40, DHX37, INVS, KMT2C, ZKSCAN8, COL14A1, MFF, RNF213, TCF25, CCDC89, UTP18, NPIPB11, RPL18A, CCDC93, DMRT3, AP1B1, TRIM38, PPFIBP1, MAP1S, MEIOC, DIDO1, DOK3, IFNA6, TMEM175, MTSS1, RETREG1, HADH, ZNF287, ICE1, SASS6, DMPK, ZNF750, KMT2A, ATP1A3, GAK, ZNF607, COG1, TOX4, RNF169, RNF20, FGD3, N4BP2, IRS2, ARHGAP1, SYNPO2L, TYW5, ADAM17, BRD8, ANO8, PGBD1, MTM1, RHOBTB3, ZFHX2, DRC2, KHSRP, UBE2O, SEPSECS, MUC16, PRKD1, EPB41L1, SYNM, AFTPH, ZFP3, MIB2, ZFYVE19, PDE4A, ALMS1, ZNF420, NPR2, RNF11, PPFIA3, MYH7, GIT2, HPS6, MAPK8IP1, ABL2, NAV3, MACF1, MYH10, ZNF100, ZNF395, EFR3A, EFTUD2, ENAM, TP53BP1, MOXD1, SOX9, CPSF7, DNM2, OR2T35, BHLHE41, ZNF12, RGS3, SNAPC2, ZKSCAN7, TAF1, RRP1B, BYSL, CLSPN, MUCL3, DSP, SCAMP1, DST, ZNF600, MED30, SHROOM4, TRIB1, SORBS1, ZNF850, FLI1, DOCK11, HERC2, TTN, TAF1L, SYNE2, PLCE1, PLEKHA7, ZNF260, SPHK2, MAPT, MTMR2, ABHD15, MKI67, ARHGEF16, ZNF629, ZNF106, CDC42EP3, OR2T2, MATR3, DOCK2, CPS1, ZFP90, LEO1, NYAP2, MDC1, RRBP1, MYH9, BCL11B, AKAP8L, PGAM1, SLC9A6, DCHS1, PODNL1, ZNF479, DCTN1, CLIC1, VARS1, MAP1A, ZNF317, NFX1, ZNF281

Column: 41467_2022_34980_MOESM5_ESM.xlsx-14-3-3_CHK2_Thr_Hi-P-Unnamed_10
Caption: the determination of individual kinase substrates across the human proteome with greater resolution and coverage**2**  Supplementary data 2
Genes (157): ZNF850, RNF20, LEO1, RRBP1, FLI1, MYH7, PLEKHA7, PPFIA3, PODNL1, ZNF479, MAP3K6, SYNE2, GAK, OR2T2, PRKD1, IRS2, CLSPN, ARID1B, MFF, MYH10, STXBP1, RNF213, CDC42EP3, C9orf40, ZNF420, SNAPC2, DNTTIP2, ABHD15, ZFHX2, CPS1, ZNF100, DHX37, EPB41L1, NFX1, DST, PDE4A, PRG4, PGAM1, ZNF395, SOX10, TAF1, MEIOC, FGD3, EFR3A, SCAMP1, TIAM2, ADAM17, COL14A1, MYH9, ZNF629, ATP1A3, ZNF281, RNF40, ZFP3, EFTUD2, SYNM, ARHGEF16, CLIC1, NOL8, MTSS1, MDC1, FLNA, DOCK11, REPS1, ZNF607, ZNF260, UTP18, GIT2, RRP1B, MUC16, ZNF750, DOCK2, TOX4, ZKSCAN7, SPHK2, OR2T35, RPRD2, AKAP8L, ZNF600, COG1, CLASP2, HADH, KMT2A, NYAP2, IFNA6, ZNF287, ARHGAP1, PLCE1, RNF11, DCHS1, INVS, HPS6, MOXD1, SYNPO2L, BHLHE41, SPATA31A6, NPIPB11, TMEM175, ZNF12, ADGB, SORBS1, NAV3, DMRT3, UBE2O, TYW5, RAB11FIP2, MED30, ANO8, ZNF106, MTM1, AFTPH, MIB2, DOK3, TRIM38, MTMR2, CPSF7, RETREG1, ZFP90, BRD8, AP1B1, ZNF317, VARS1, CCDC93, RNF169, ZNF506, DENND1A, ZKSCAN8, CCDC89, RHOBTB3, RGS3, SASS6, TCF25, TAF1L, AHNAK, NCF1, MTAP, ICE1, DIDO1, ARHGAP32, MAPK8IP1, RPL18A, MAP1A, ENAM, DNM2, SHROOM4, ZFYVE19, PGBD1, KHSRP, HERC2, ARHGEF17, ALMS1, DRC2, KMT2C, MT2A, SOX9, BYSL, SEPSECS
